Source: Rummagene, which extracts columns of genes from supplementary tables. Genes are given as human symbols even where the study used another organism, and not in the table's order.

Genes (11): BBIP1, DCLRE1B, ARL6, BBS9, ARL15, POT1, RPGRIP1L, BBS12, XPNPEP3, FAAP24, STN1
Column: Table_11.XLSX-PPI_Hubs-Unnamed_2
Caption: TFs and lncRNAs in the non-preserved consensus modules are presented in Supplementary Tables 10, **11**  Click here for additional data file

Genes (8): PSMD4, PSMB3, PSMD2, NPLOC4, PSMB2, POLR3K, PSMB7, PSMB5
Column: Table_11.XLSX-PPI_Hubs-Unnamed_5
Caption: TFs and lncRNAs in the non-preserved consensus modules are presented in Supplementary Tables 10, **11**  Click here for additional data file

Genes (636): ZCCHC17, PLK3, ARIH2, PLPBP, CHORDC1, CDC37L1, ATP5PF, NIPSNAP2, TTC1, TRNAU1AP, CDK13, MTIF2, HNRNPH2, DYNLL2, PIAS1, PPP6R3, CACYBP, RASSF3, RBM12B, EGR1, LUC7L, SATB1, PSPC1, ANP32A, BUD13, DAXX, H3-5, MTDH, POLE3, GOLIM4, ABI1, TUBGCP5, TMPO, SNRPF, RALA, PINX1, USP8, INTS12, ZNF473, MPLKIP, TGIF1, IFT25, THUMPD1, TUBB1, GIGYF2, PGRMC2, BIN2, FUBP1, MPHOSPH8, DDHD1, PTMA, KAT2B, CCAR1, PPP1R12A, PAFAH1B2, HMGB2, NAPB, ERH, SUPT6H, ACAT2, JADE3, TRAF3IP3, UBAP2L, SAFB, NAF1, SSR3, CHD4, RDX, CHCHD7, TERF2, MTMR2, CEP135, NUP107, NUP93, POLD3, POLR3D, HNRNPH3, SUPV3L1, MIA2, SAFB2, SKAP2, MBNL2, SLTM, TM4SF19, SRRT, UBAP1, MYL12B, CDK11B, LUC7L3, CYP4V2, SMG6, GPATCH4, DNAJC25, AGGF1, SRP19, STIP1, SMC3, CHMP5, PSIP1, ST13, ERP44, FADS1, RUNX2, RBM5, MTHFS, RBM6, KHDC4, CYP1B1, TAF3, CRLS1, NSFL1C, MAK16, LLPH, RBM33, ATXN7L1, LSMEM1, RAB29, EMC2, UBE2J2, ZMIZ1, SF1, ATRX, KRIT1, EPC1, RRP8, ZC3H13, RAB11A, UTP23, TXNL4B, RBM17, SET, SMC6, EXOSC9, PKNOX1, PPP1R15A, STK38, PRPF3, GSPT1, SHPRH, CBX5, RRS1, UBB, RAB6A, NFE2L1, USP28, MRPL15, IMMT, HNRNPUL2, CDK2, ANP32E, GPATCH11, WDR70, BAZ2B, TRMT10A, PSMC3, GTF2I, CTBP2, DNAJC1, DPY30, XRCC6, SRP14, SUPT20H, CYTH1, PDCD11, PPIL1, ATF7IP, STK3, MTRF1L, POLH, SPP1, SHC1, PEX19, BHLHE40, ARMCX3, RILPL1, LRRFIP1, JMJD6, ADD3, OLA1, HNRNPD, LRRFIP2, ATP6V1G1, ATG3, RFC1, RBM26, PARP4, PAPOLA, KRI1, TSR2, RRP1, HMGB1, RNF20, LSS, KLHL20, RCAN1, ZBTB24, TBP, RELL1, TBPL1, ERC1, STAMBP, RSF1, MCM9, ING2, TRIM21, EIF3A, PABPN1, PSMB1, YWHAZ, NOP14, THBD, PHF20, TTL, ZCCHC7, GNL3, KMT5A, SYNCRIP, VTA1, SRP72, SMC1A, KLF10, YWHAE, PNISR, BRIX1, POLA1, METAP2, HSP90B1, NUP50, E2F5, RPS6KA3, GATAD1, THRAP3, ARID4A, TBCCD1, UCHL1, CDC25A, CLK3, YBX1, OSBPL6, CNTLN, MORF4L2, PSME3IP1, PSMC4, PPID, HNRNPH1, PA2G4, RAB5A, SP110, ZC3H10, SSB, SMN1, TMA16, EIF3J, SRBD1, ZC3HAV1, PDAP1, CHMP4A, SYF2, LPP, MYC, EIF4E, BRD2, COIL, PAF1, DDX19B, ILF3, CSTF3, UBE2L3, KIF3A, DDX46, EIF5B, NOL7, YTHDC1, LARP1B, TUBA1A, SRSF11, IL1R1, MX2, PRELID3B, ACSL1, RBM3, NMT2, CR2, APOOL, MSL3, THAP1, RRP15, PDCD5, NCF1, RBM41, TCF7L2, ARHGAP24, HNRNPDL, MYO10, SENP1, ZRANB2, EZR, MTA3, GLE1, UPF3A, ACOT13, NKTR, FAM32A, GNL2, NHP2, MTMR7, NGLY1, DNAJB6, HNRNPR, TSLIG3B, DCAF6, FDFT1, ARL13B, CNOT4, NASP, TSPYL1, PTPN12, NDEL1, NMT1, MTRF1, APEX1, PSMD7, IGBP1, PABIR2, ASCC3, STX3, FUNDC2, CTR9, RIOK1, MPHOSPH10, HDGF, ZFR, WBP4, SENP2, TCEAL4, ARGLU1, MIA3, CETN2, PSME3, EXOC6B, PFDN6, PRP4K, RPAP3, NUCKS1, IWS1, EIF2S2, PRKAR1A, BCLAF1, HMGN5, SEC63, NGDN, RSRC1, FUS, NCK1, UBE4A, CLIC1, UTP11, DDIT3, TXLNG, NOLC1, HSPH1, UBL5, UTP3, GPATCH8, PPM1D, LIN52, NPM1, STX4, PUM3, MYL12A, NUDT21, PHAX, SLC39A7, UPF3B, SPRY4, UVRAG, BRCC3, AATF, AIFM1, FAF2, BBS5, EIF2AK3, TRMT1L, AHI1, CWC15, RBM25, PALM2AKAP2, POLR1F, AKIRIN1, UBE2Q2, SRP68, NOP9, CENATAC, PRMT5, POLR3E, QRICH1, DNAJC7, FIP1L1, HNRNPAB, LEO1, MRPS17, ARAF, PTPN2, TUBA1C, CCDC32, OSBPL1A, DNAJC8, TGS1, NKRF, GTF2A2, SFSWAP, ACIN1, NSRP1, PDCD10, AKAP7, DHX38, PSMD10, VMP1, ATF3, TNFAIP1, SDE2, HVCN1, MFAP1, DBF4, SKP1, EIF4G1, PAIP2, CLPX, PYGL, ODAD4, RAD50, CASC3, BUD31, DCAF1, PBDC1, TAOK3, NCAPD2, ZMAT2, DAZAP1, EWSR1, ILF2, CYP1A1, RAB8A, GOLM1, CHCHD2, EIF2A, MESD, SNIP1, HK1, SAMD9, EPB41L2, GLO1, PRPF40A, EEA1, USP14, CCSAP, CDC26, IFT54, ZNHIT6, UGP2, LIN54, SYAP1, TRA2A, CALR, RBKS, EVI2B, RNF8, MAGOHB, CWC25, CKAP5, RAB21, PPIA, RBM39, PNN, HNRNPA3, EEF1E1, SAE1, BIVM, EXOSC10, TLK1, ZWINT, RCC1, DKC1, RRP1B, RHOA, YWHAG, BCL6, ZHX2, TPM1, IDI1, R3HDM1, URI1, S100A9, NAA35, TAF12, ZNF326, MED12L, DNAJC21, RBMS1, HP1BP3, ANKRD12, REPS2, TNRC6B, LYAR, DHCR7, RAB27A, DNAJC6, RHOT1, PPP1R10, CTCF, CDC7, FBL, METTL2B, CWC27, BTBD19, AFF1, PRPF38B, SAP18, PDIA3, TRMT6, DUSP6, NUCLEOLIN, RBP4, SMARCE1, SH3BGRL, MRPL52, SPATS2, RBSN, RRAGA, SSRP1, CCNK, EAPP, VPS36, FOXK2, GNG2, PNO1, RAD23B, MSL1, ANXA1, SLU7, PPM1G, HTATIP2, PTP4A1, G3BP1, FTSJ1, GOLGA5, ABCF2, MYOF, DDX23, RBM4, PRKD3, LAS1L, TOR1A, CEP95, CANX, BCCIP, OTUD6B, DDX5, HSP90AB1, BIN3, SSBP1, UGDH, HNRNPM, MDN1, TOP1, SMARCA5, WAC, FANCC, PPIG, ZKSCAN1, STAM, PDCL3, DEK, SPART, LARP7, CNOT9, TCEA1, USP42, BRD7, NUCB2, UPF2, ZRSR2, LY96, BRCA2, UBE2E2, TUT7, SREK1, PHF3, SLBP, HEXIM1, TAF4, PTPRE, RBMX2, BAG1, ANXA2, RSL1D1, SEC62, C3, EPRS1, THOC1, FCF1, TAF13, PIN4, KLF6, HDAC9, RCOR3, LSG1, NOB1, SNAP23, VEZF1, TAF15, HYOU1, KTN1, ABCF1, IK, VWA8, DDX27, ANP32B, HMOX1, CSPP1, CCT3, CEP57, CHD2, RSRC2, SFPQ, TOPORS, RBBP6, PITPNA, NOC2L, CEP120, GNAT2, PARP8, CAPNS1, ATF4, FBXW7, DDX10
Column: Table_11.XLSX-PPI_Hubs-Unnamed_6
Caption: TFs and lncRNAs in the non-preserved consensus modules are presented in Supplementary Tables 10, **11**  Click here for additional data file

Genes (13): HSPA9, GSR, PPARA, DHRS1, HADHB, SOD1, WRN, TMEM209, MAP1LC3B, HIBCH, HADHA, MAT2A, PRDX1
Column: Table_11.XLSX-PPI_Hubs-Unnamed_7
Caption: TFs and lncRNAs in the non-preserved consensus modules are presented in Supplementary Tables 10, **11**  Click here for additional data file

Genes (18): IFITM1, IFI27, IFI44, STAT2, ISG15, CASP7, STAT1, IFIT1, HERC5, IFIT3, XAF1, TNFSF10, CMPK2, DHX58, TAP1, UBA7, B2M, USP18
Column: Table_11.XLSX-PPI_Hubs-Unnamed_8
Caption: TFs and lncRNAs in the non-preserved consensus modules are presented in Supplementary Tables 10, **11**  Click here for additional data file

Genes (7): GCLC, TXNRD1, ARIH1, PSMD3, UBE2D1, PSMD11, SLC7A11
Column: Table_11.XLSX-PPI_Hubs-Unnamed_9
Caption: TFs and lncRNAs in the non-preserved consensus modules are presented in Supplementary Tables 10, **11**  Click here for additional data file

Genes (18): AP1S2, DPM2, CPLANE1, AK1, ME2, RAB22A, CAT, RNASEH2A, ALG9, NDUFS1, LPL, MSH3, DPAGT1, DCXR, PIP4K2C, MLH1, RPL26L1, SRD5A3
Column: Table_11.XLSX-PPI_Hubs-Unnamed_11
Caption: TFs and lncRNAs in the non-preserved consensus modules are presented in Supplementary Tables 10, **11**  Click here for additional data file

Genes (38): PRMT1, ZNF830, C1D, CWF19L1, MRPL32, SRP9, ZNF622, MRPL48, EXOSC3, MRPL45, NAP1L1, UBE2K, ALYREF, SRSF3, UTP25, U2AF1, HYPK, UBE2I, SLF1, NSMCE2, NOP2, IMPDH2, SRSF9, POLR2K, METTL1, TYW2, SRSF7, UTP18, DHODH, VBP1, NT5C3A, TYW5, GOLT1B, DDX39A, ACTR10, PAK1IP1, SNRPN, WDR55
Column: Table_11.XLSX-PPI_Hubs-Unnamed_12
Caption: TFs and lncRNAs in the non-preserved consensus modules are presented in Supplementary Tables 10, **11**  Click here for additional data file

Genes (17): UTP14A, NEDD9, RPL37A, EIF3H, RPL9, EEF1G, SMAD3, TARS2, RPL19, DROSHA, KARS1, PFDN5, RPS4X, CEP97, RPL23A, RPS8, RPL37
Column: Table_11.XLSX-PPI_Hubs-Unnamed_13
Caption: TFs and lncRNAs in the non-preserved consensus modules are presented in Supplementary Tables 10, **11**  Click here for additional data file

Genes (5): YTHDC2, HS2ST1, CSGALNACT2, CHST15, CASP3
Column: Table_11.XLSX-PPI_Hubs-Unnamed_14
Caption: TFs and lncRNAs in the non-preserved consensus modules are presented in Supplementary Tables 10, **11**  Click here for additional data file

Genes (11): POLR3B, ELP3, DIMT1, NAT10, HNRNPA2B1, MRPS18B, SF3A3, MRPL19, MRPS22, MRPS21, PTCD3
Column: Table_11.XLSX-PPI_Hubs-Unnamed_15
Caption: TFs and lncRNAs in the non-preserved consensus modules are presented in Supplementary Tables 10, **11**  Click here for additional data file

Genes (5): ADH5, KLF4, ALDH1A1, PARP1, HIBADH
Column: Table_11.XLSX-PPI_Hubs-Unnamed_16
Caption: TFs and lncRNAs in the non-preserved consensus modules are presented in Supplementary Tables 10, **11**  Click here for additional data file

Genes (192): TENT5A, ENO1, TSPAN13, IFNAR2, SERPINE1, CCNG2, PDIA6, AOAH, XDH, SLC16A3, S100A8, CCL3, EPHA2, GNG5, CIITA, TNFSF13B, MCM6, CISH, PTGER4, TNFAIP3, CXCL6, BCL2L11, SDC4, CCL4, VAV2, PTX3, RETN, CD40, LPCAT2, IL2RB, TIA1, TLR2, SOCS3, RHOH, TRAF1, ERO1B, CD38, LDHA, CD74, PANX1, H3-3A, CCL2, VLDLR, LYPLA1, CCR5, GAPDH, PGK1, ROR2, PLAUR, MBOAT1, ACOD1, RAB31, NRP1, NCF4, PCNA, ETS2, GCH1, IRAK3, TARS1, EIF1AX, RIPK2, IL2RG, DNAJB11, GPI, LRATD2, ACAD10, CFB, EIF1B, TREM1, SHMT2, ADGRE1, INO80C, NFKBIA, IL10RB, LTB4R, CDA, PTPRF, DARS1, VCAM1, LAT2, PRDX5, RALB, CD72, SPRY2, SMARCA1, NAIP, ACVR1B, ITGA9, IRF1, PECAM1, MAP2K1, KIF3B, CLDN1, LYN, VHL, WDR7, TSFM, DAPP1, IL1B, SNX11, TCF4, LPCAT3, PIK3R5, ATP5PB, GNB5, TFDP1, CKAP4, GPX3, CXCL2, HEXB, PRDX4, IGSF6, GRK6, CCL20, PTCH1, ISG20, COP1, SEC11C, TNFSF9, MMP25, ECI1, CBX1, ELMO2, SOD2, CDH26, SNAI1, UCK1, BZW2, GPR84, CXCL3, HPSE, SIGLEC1, PPP1R3B, WWTR1, MMP2, SLA, CDKN2D, FYN, CHST2, ADIPOR1, UPP1, MTA2, PFKL, FZD1, SDF2, CRK, IFNGR2, NFKB1, GCNT2, TRIB1, PF4, COL1A1, ENO3, ENPP2, CDS2, ALDOC, CTNNB1, GGT5, IFNAR1, TPI1, DCUN1D3, MPP7, ZFAND4, H2AZ1, MEGF10, PTGER2, IL1A, RNF41, IL18, MAP3K8, PELI1, TFRC, ANKRD22, WLS, BCL2A1, DDB2, GRB2, MPEG1, BATF3, INSIG2, JAK3, MRPL17, MRPS6, EED, YRDC, RNF19A, FCGR1A, ZC3H12A, TNF, COX17, NFKBIE, TOMM20
Column: Table_11.XLSX-PPI_Hubs-Unnamed_18
Caption: TFs and lncRNAs in the non-preserved consensus modules are presented in Supplementary Tables 10, **11**  Click here for additional data file

Genes (29): BARD1, IFT88, TIMM9, ABRAXAS1, RFWD3, FANCD2, WDR48, NDUFAF4, CALM2, AFG2A, RRM1, TIPIN, BBS10, ORC5, HELB, SUMO2, HSPD1, XRCC2, SUMO1, DHFR, YOD1, RBM28, PKD2, MIX23, MCM8, MRPL30, LSM8, IFT57, MMS22L
Column: Table_11.XLSX-PPI_Hubs-Unnamed_19
Caption: TFs and lncRNAs in the non-preserved consensus modules are presented in Supplementary Tables 10, **11**  Click here for additional data file

Genes (6): SNRPN, SLX4, H6PD, CDK12, EMD, ZCCHC13
Column: Table_8.XLSX-brown4-Unnamed_2
Caption: The complete list of the functional enrichment analysis for these modules is provided in **Supplementary Tables 8**  Click here for additional data file

Genes (7): CHIC1, NEUROD2, UBE3A, GPR157, ATP6AP1, RPL10, DNASE1
Column: Table_8.XLSX-brown4-Unnamed_4
Caption: The complete list of the functional enrichment analysis for these modules is provided in **Supplementary Tables 8**  Click here for additional data file

Genes (7): ZSWIM6, TLCD2, SNRPN, CDC42EP5, MLLT11, ZFP82, FRMD8
Column: Table_8.XLSX-firebrick4-Unnamed_2
Caption: The complete list of the functional enrichment analysis for these modules is provided in **Supplementary Tables 8**  Click here for additional data file

Genes (5): WDR81, ZFP14, ZNF705A, UBE3A, SCYL1
Column: Table_8.XLSX-firebrick4-Unnamed_4
Caption: The complete list of the functional enrichment analysis for these modules is provided in **Supplementary Tables 8**  Click here for additional data file

Genes (18): ORMDL3, COX15, MOCS1, CPNE1, TMEM205, LMBR1L, NHLRC3, TTC7A, AGPAT3, ZNF511, NSUN6, KLHL22, MTG1, RFXANK, TRPT1, TP53I13, PEX11G, GBA1
Column: Table_5.XLSX-Hub_Genes-Supplementary_Table_5_The_list_of_the_hub_genes_in_the_non-preserved_consensus_modules
Caption: The list of the hub genes in the non-preserved consensus modules is presented in **Supplementary Table 5**  Click here for additional data file

Genes (18): RAB3IP, RIOX2, PPM1K, FAM151B, ACTN3, KIAA1614, THEM4, DRC11, KIF14, FAHD2A, FBXO10, ZNF774, PHKA1, HABP4, KLHL23, SMIM8, GOLPH3L, ELMO3
Column: Table_5.XLSX-Hub_Genes-Unnamed_2
Caption: The list of the hub genes in the non-preserved consensus modules is presented in **Supplementary Table 5**  Click here for additional data file

Genes (5): PIK3CB, FAM162A, EREG, CCNL1, RNF144B
Column: Table_5.XLSX-Hub_Genes-Unnamed_3
Caption: The list of the hub genes in the non-preserved consensus modules is presented in **Supplementary Table 5**  Click here for additional data file

Genes (20): CABIN1, MAPK3, SSH3, TEPSIN, INPPL1, MAPK8IP3, ARRB2, TTLL12, SLC68A1, EHMT2, PIK3R2, SH3GLB2, UNK, TSC2, PACS2, FLOT2, CBX6, MTMR9, CBX4, MMS19
Column: Table_5.XLSX-Hub_Genes-Unnamed_4
Caption: The list of the hub genes in the non-preserved consensus modules is presented in **Supplementary Table 5**  Click here for additional data file

Genes (212): PHAX, SMC6, DDX27, HNRNPH1, ZRANB2, WBP4, BCCIP, MTRF1L, LSG1, NUCLEOLIN, SSB, HP1BP3, CWC27, IFT25, DDX46, RBBP6, TRA2A, DNAJC7, ABCF2, EIF3J, TPM3, LUC7L3, RASSF3, EIF4E, ZMAT2, HMGN1, ERH, UBAP1, SSBP1, SYF2, GSPT1, SMC1A, ZC3H13, GOLM1, PCTP, GPATCH11, WDR44, EVI2B, PDAP1, ARGLU1, RBM26, FIP1L1, HNRNPAB, CACYBP, KTN1, RFC1, PNISR, PRELID3B, ZCCHC17, HNRNPUL2, PNN, EIF5B, TMPO, CNOT9, PDCD10, RSL1D1, EEA1, SYAP1, EPRS1, SNRPF, NASP, TOP1, CCT3, SKAP2, SEPTIN7, MYL12A, CWC15, WAC, PSME3, HNRNPM, LEO1, MAP7D3, APEX1, DCTN6, IDI1, ZNF75D, HSP90B1, FADS1, RAB11A, FUBP1, RAB8A, SRSF11, SMARCE1, UBE2E1, PTP4A1, PSMD7, GOLIM4, FAF2, DNAJC8, PPIG, ZC3H10, CANX, MIA3, TMA16, CLIC1, METAP2, LNPK, AATF, LY96, GNL2, PTPN12, PPP1R3E, RRS1, FAM32A, BBS5, RBM25, DAXX, CSPP1, HNRNPA3, PBDC1, NPM1, ST13, ANP32B, NOLC1, MFAP1, ADD3, FMC1-LUC7L2, CLINT1, SEC62, PRPF40A, DKC1, VTA1, PPIA, DNAJC21, SAMSN1, UPF3B, ANP32E, THOC1, HNRNPH3, AP3S1, RHOA, ZNHIT6, ZNF280B, ATP5PF, NSRP1, STK3, PA2G4, ELF2, PHF3, PTMA, ABI1, YTHDC1, RAB5A, SEC63, USP14, PTPN2, RPS6KA3, FCF1, CALR, RBMX2, PPP1R12A, SRP14, NUCKS1, SH3BGRL, SSR3, EIF3A, RSF1, RAB21, RBM6, USP8, FYRD1, VPS36, SET, DPY30, RAD23B, RBMS1, UGP2, SREK1, PRPF3, DCK, SRP72, LIN54, HNRNPD, ERP44, IWS1, PAFAH1B2, SLTM, NMI, NAF1, RAB6A, TNRC6B, ATRX, POLE3, SMARCA5, YWHAG, DDX5, MSL1, GPATCH4, EAPP, REEP3, MPHOSPH8, BCLAF1, PRPF38B, HNRNPR, RBM5, E2F5, LARP7, LLPH, RSRC2, IK, RBM12B, SYNCRIP, PIN4, UBE4A, UBE2L3, GTF2A2, PSMB1, LYAR, URI1, ZFP69, DDX10, MORF4L2
Column: Table_5.XLSX-Hub_Genes-Unnamed_6
Caption: The list of the hub genes in the non-preserved consensus modules is presented in **Supplementary Table 5**  Click here for additional data file

Genes (9): GSR, GPR183, ZNF789, SERINC3, SLC37A3, SOD1, FCHSD2, CYREN, SEC22C
Column: Table_5.XLSX-Hub_Genes-Unnamed_7
Caption: The list of the hub genes in the non-preserved consensus modules is presented in **Supplementary Table 5**  Click here for additional data file

Genes (7): IFI44, TNFSF10, IFI27, TRANK1, ISG15, MOV10, RNF114
Column: Table_5.XLSX-Hub_Genes-Unnamed_8
Caption: The list of the hub genes in the non-preserved consensus modules is presented in **Supplementary Table 5**  Click here for additional data file

Genes (14): ARIH1, BPNT2, HACD1, GCLC, DNAAF10, RTN4, RHOQ, ABHD2, AEBP2, UBE2D1, LRP8, ALG2, PSMC1, RIOX1
Column: Table_5.XLSX-Hub_Genes-Unnamed_9
Caption: The list of the hub genes in the non-preserved consensus modules is presented in **Supplementary Table 5**  Click here for additional data file

Genes (17): PLCD1, GPD1L, AGO1, NDRG3, SRD5A3, DPH5, WDR11, TMEM144, GNPDA1, VMAC, SAT2, ST6GALNAC2, AP1S1, VSIG4, CAT, XRCC5, BCAS3
Column: Table_5.XLSX-Hub_Genes-Unnamed_11
Caption: The list of the hub genes in the non-preserved consensus modules is presented in **Supplementary Table 5**  Click here for additional data file

Genes (48): DGKE, SRSF9, RP9, SRSF3, GOLT1B, RNF138, TYW2, UBE2K, HACD2, TEFM, TM2D1, NT5C3A, UTP18, TYW5, ALKBH1, VBP1, UTP25, HERC6, BTBD1, RSAD2, IQCB1, EXOSC3, RMI1, TMEM168, TPMT, ALYREF, ZNF10, THOC7, CDCA7, OSTF1, ACVR2A, CEP128, DHODH, ANKRD49, RIDA, ARL6IP1, COA7, NSMCE2, BLOC1S4, PTBP2, GGPS1, NFE2L3, ERLIN1, HSDL2, XBP1, MRPL45, DONSON, USP45
Column: Table_5.XLSX-Hub_Genes-Unnamed_12
Caption: The list of the hub genes in the non-preserved consensus modules is presented in **Supplementary Table 5**  Click here for additional data file

Genes (15): EEF1G, NPAS2, PPARG, MOSPD2, POLR1G, RPL37, SPICE1, RPS4X, SCAPER, VPS41, SNAPIN, RPS8, EGR2, PDLIM5, RPL19
Column: Table_5.XLSX-Hub_Genes-Unnamed_13
Caption: The list of the hub genes in the non-preserved consensus modules is presented in **Supplementary Table 5**  Click here for additional data file

Genes (12): RBPJ, PDE4B, ADAM10, MYO9A, BNIP3L, IPO7, CHST15, CASP3, UBR2, MDM4, DOCK10, KYNU
Column: Table_5.XLSX-Hub_Genes-Unnamed_14
Caption: The list of the hub genes in the non-preserved consensus modules is presented in **Supplementary Table 5**  Click here for additional data file

Genes (6): SLC39A10, SLC38A6, CALCRL, HIBADH, TBC1D12, HACD3
Column: Table_5.XLSX-Hub_Genes-Unnamed_16
Caption: The list of the hub genes in the non-preserved consensus modules is presented in **Supplementary Table 5**  Click here for additional data file

Genes (96): ARRDC4, RALB, PPP3CB, MAP2K1, B3GNT5, PRDX4, EBI3, TMEM170A, EIF1AX, AQP9, WTAP, GALNT1, RNF149, CDS2, DCUN1D3, SAMTOR, CAPZA2, CDH26, TMEM131L, LTB4R, DENND3, ECI1, IGSF6, INO80C, TMED7, CXCL5, SLC44A1, SLC16A3, ENPP2, CDC42SE2, PGK1, SOCS3, PDIA6, ADGRE5, SEC11A, ERO1B, LDHA, SLC25A16, ETS2, ENO3, GPAT3, TSPAN13, KLHL8, TNFSF13B, BCL2L11, TSFM, SRI, GPR18, TNFRSF6B, DARS1, OSTM1, PIK3R5, UBL3, INSIG2, BATF3, WSCD2, CTSC, ARL4A, EVI2A, SMIM13, TMEM87A, GAPDH, PFKL, IL17REL, SNAI1, GSAP, ALDOC, ACVR1B, ECE1, LAT2, TREM1, RETN, TLR2, DCPH1, PLOD1, VLDLR, RNF41, ABHD17B, TOMM20, MARCHF3, UPP1, GNG5, MOB1A, MOB4, PPP1R3B, EEIG2, AOAH, GCH1, TMEM184C, ADIPOR1, ADGRA2, DDIT4, CRK, NAIP, PECAM1, MTHFD1L
Column: Table_5.XLSX-Hub_Genes-Unnamed_18
Caption: The list of the hub genes in the non-preserved consensus modules is presented in **Supplementary Table 5**  Click here for additional data file

Genes (21): AFG2A, TIPIN, MRPL30, INTS6, SUMO2, NDUFAF4, ACYP1, ZNF677, ZNF177, RPE, UFSP2, ZNF248, ACTR3, SCLT1, RAB21, PFDN4, ZNF25, SMNDC1, KCTD9, MIX23, RBM11
Column: Table_5.XLSX-Hub_Genes-Unnamed_19
Caption: The list of the hub genes in the non-preserved consensus modules is presented in **Supplementary Table 5**  Click here for additional data file

Genes (16): ALDH6A1, STT3B, MEGF9, VPS13C, PRKCB, BRAP, GPSM2, BLTP3A, ELMOD3, TMTC1, SLC30A4, CLCC1, AGL, CACUL1, IL17RD, PPP2R2C
Column: Table_5.XLSX-Hub_Genes-Unnamed_20
Caption: The list of the hub genes in the non-preserved consensus modules is presented in **Supplementary Table 5**  Click here for additional data file

Genes (13): MYO1C, CHCHD10, CARD9, SMPD1, NT5C, GSTT1, FHOD1, PRICKLE3, RPS6KA5, IQSEC1, CFD, PLOD3, PNPLA2
Column: Table_15.XLSX-thistle1-Genes
Caption: of the PPIs network hub genes in the non-preserved consensus modules is presented in **Supplementary Table 15**  Click here for additional data file

Genes (20): RFXANK, FOXO1, ULK2, AGPAT3, DUSP2, CASP9, DAB2, XXYLT1, EPHX3, ALG8, ABCA10, SUFU, FZD4, HERC2, GBA1, NDUFC2, CCL24, MAP1LC3A, COQ6, COX15
Column: Table_13.XLSX-blue2-Genes
Caption: targets of four lncRNAs were identified in the same modules (brown4, sienna3, and thistle2) (**Supplementary Table 13**)  Click here for additional data file

Genes (16): FXN, CA2, AK2, SCD, SEC23B, IDH3A, ACSL5, SNX3, MRAS, CCNE1, HAT1, TUBB, PREP, SNRPD1, TAF9, NUP43
Column: Table_13.XLSX-brown2-Genes
Caption: targets of four lncRNAs were identified in the same modules (brown4, sienna3, and thistle2) (**Supplementary Table 13**)  Click here for additional data file

Genes (24): TP53I3, THEM4, GGCX, ABCB7, NVL, PHKA1, ALDH5A1, TRIM21, ACSF3, PSD, UBQLN2, STRADA, ACTN3, IFNLR1, ELMO3, PLA2G4F, FAAP24, GALNT3, NDC1, ENPP1, ANAPC5, RNF125, RDH11, CDC25C
Column: Table_13.XLSX-brown4-Genes
Caption: targets of four lncRNAs were identified in the same modules (brown4, sienna3, and thistle2) (**Supplementary Table 13**)  Click here for additional data file

Genes (11): REXO2, ATP6V1E1, ATP1B1, MRPS18C, CLCF1, NPLOC4, TUBA1B, RIPK3, PCBD2, ARG2, PIM2
Column: Table_13.XLSX-darkorange-Genes
Caption: targets of four lncRNAs were identified in the same modules (brown4, sienna3, and thistle2) (**Supplementary Table 13**)  Click here for additional data file

Genes (27): MAP1LC3B, KCNJ2, PELO, PI4K2B, INSR, PRDX1, ZNF613, NDUFAF2, ST8SIA5, OAT, BET1, GCSH, PPARA, POLR3A, PLPP1, ICAM1, EDNRB, HSPA9, AK3, SOD1, MAT2A, GEMIN2, HADHA, CXCR4, ACER2, SORT1, GSR
Column: Table_13.XLSX-floralwhite-Genes
Caption: targets of four lncRNAs were identified in the same modules (brown4, sienna3, and thistle2) (**Supplementary Table 13**)  Click here for additional data file

Genes (35): XBP1, GNPDA2, DGKE, GTF2H2, MTFMT, APOBEC3H, CAPZB, PTGIR, MRPL32, COA7, RSAD2, PSEN1, ACTR10, RMI1, POLB, ALYREF, ACVR2A, PRMT1, PRKAR2B, PPA1, MED30, POLR2K, F11, PAPSS2, CARNMT1, UTP18, SRP9, B4GALT4, SAP30, UBE2I, GGPS1, KLF5, SIKE1, CAPN2, AACS
Column: Table_13.XLSX-mediumpurple3-Genes
Caption: targets of four lncRNAs were identified in the same modules (brown4, sienna3, and thistle2) (**Supplementary Table 13**)  Click here for additional data file

Genes (21): SMAD3, WASF3, DET1, UCK2, EIF3H, FIG4, NXF1, PLA2G6, PALB2, TARS2, XPA, CYP39A1, ASPA, PPARG, FAH, EGR2, PARP2, DROSHA, DCPS, NPAS2, EEF1G
Column: Table_13.XLSX-navajowhite2-Genes
Caption: targets of four lncRNAs were identified in the same modules (brown4, sienna3, and thistle2) (**Supplementary Table 13**)  Click here for additional data file

Genes (7): NAT10, ORC3, ALDH7A1, HSPA4, MRPS18B, EI24, FAHD1
Column: Table_13.XLSX-orangered3-Genes
Caption: targets of four lncRNAs were identified in the same modules (brown4, sienna3, and thistle2) (**Supplementary Table 13**)  Click here for additional data file

Genes (19): GSTK1, LMO2, SLC40A1, IMMP2L, ADH5, AKR1B1, HACD3, CAMK2D, DPYD, PCCA, CALCRL, ZNF568, ATP6V1B2, NME4, PARP1, AGPAT5, KLF4, ABCG2, ST3GAL5
Column: Table_13.XLSX-palevioletred3-Genes
Caption: targets of four lncRNAs were identified in the same modules (brown4, sienna3, and thistle2) (**Supplementary Table 13**)  Click here for additional data file

Genes (16): THRB, FARP2, NTNG2, BIN1, RPA1, AMOT, TLR5, AK8, CD1D, CDK5, RPS6KA2, MAN1A1, DFFB, MRC1, CYP2U1, SLC44A2
Column: Table_13.XLSX-plum1-Genes
Caption: targets of four lncRNAs were identified in the same modules (brown4, sienna3, and thistle2) (**Supplementary Table 13**)  Click here for additional data file

Genes (27): LAMA3, PRKCB, CPEB3, GTF2IRD1, ARFGEF2, PFN2, APPL1, ATG10, MTR, ALDH6A1, NEU3, CDS1, AGL, ITGB3, RCL1, LTA4H, ACOT2, SLC8A1, PLXNC1, FRS2, SDC2, PLA2R1, SETMAR, APH1B, NHEJ1, STT3B, PPP2R2C
Column: Table_13.XLSX-violet-Genes
Caption: targets of four lncRNAs were identified in the same modules (brown4, sienna3, and thistle2) (**Supplementary Table 13**)  Click here for additional data file

Genes (32): RBBP7, RUBCNL, TUBB, GMNN, ACSL5, XPNPEP1, RPA2, CCNE1, CNOT8, SLC35A1, IDH3A, TMX3, TAF9, NUP43, ATAD2, SCD, CA2, AK2, PLSCR4, CCDC50, HAT1, VRK1, DDHD2, TMEM65, SNRPD1, SEC23B, FXN, PARPBP, HIF1AN, SNX3, MRAS, LSM6
Column: Table_12.XLSX-brown2-Genes
Caption: 11, respectively. For all of the lncRNAs in 12 modules, cis targets were identified **(Supplementary Table 12**)  Click here for additional data file

Genes (32): CALCRL, ABCG2, ST3GAL5, SLC38A6, HIBADH, MACROD1, ALDH1A1, SLC39A10, AGPAT5, JAML, SLC40A1, LMO2, IMPG2, COPRS, NAAA, NME4, TET1, KLF4, SNX27, IMMP2L, ADH5, GSTK1, CAMK2D, PCCA, PARP1, DPYD, ATP6V1B2, HACD3, TBC1D12, AKR1B1, ZNF568, TRIB2
Column: Table_12.XLSX-palevioletred3-Genes
Caption: 11, respectively. For all of the lncRNAs in 12 modules, cis targets were identified **(Supplementary Table 12**)  Click here for additional data file

Genes (8): ZNF397, ZSCAN2, ZNF174, ZFP1, ZNF774, ZNF436, ZNF184, SMARCAL1
Column: Table_6.XLSX-TFs-Unnamed_1
Caption: list of the functional enrichment analysis for the non-preserved consensus modules is available in **Supplementary Tables 6**  Click here for additional data file

Genes (62): ZNF449, DNAJC1, SATB1, CTCF, ZNF473, ZNF75D, E2F5, ATF3, RCOR3, THAP6, GMEB1, KLF10, SFPQ, ELF2, PKNOX1, LYAR, BRD2, TCF7L2, AFF1, ZNF280B, CREBRF, SMARCA5, BAZ2B, HMGB2, LRRFIP1, ATF4, ZBTB24, ZFP69, NKRF, BHLHE40, ZMIZ1, RUNX2, GON4L, FOXK2, MTA3, PLAGL1, SMARCE1, THAP1, ZKSCAN1, GTF2I, ZNF227, ARID4A, TERF2, ZSCAN29, NFE2L1, PIAS1, TGIF1, GATAD1, VEZF1, BCL6, DDIT3, ZHX2, LRRFIP2, EGR1, HMGB1, BHLHE41, BCLAF1, ZNF326, SSRP1, YBX1, ZNF566, MYC
Column: Table_6.XLSX-TFs-Unnamed_5
Caption: list of the functional enrichment analysis for the non-preserved consensus modules is available in **Supplementary Tables 6**  Click here for additional data file

Genes (5): ZNF454, CENPS, NFXL1, NFATC3, ZNF331
Column: Table_6.XLSX-TFs-Unnamed_10
Caption: list of the functional enrichment analysis for the non-preserved consensus modules is available in **Supplementary Tables 6**  Click here for additional data file

Genes (6): ZNF10, NFE2L3, KLF5, ZNF622, XBP1, ZNF711
Column: Table_6.XLSX-TFs-Unnamed_11
Caption: list of the functional enrichment analysis for the non-preserved consensus modules is available in **Supplementary Tables 6**  Click here for additional data file

Genes (9): ZNF132, ZBED5, PPARG, SMAD3, NPAS2, ZNF32, EGR2, XPA, ZNF512
Column: Table_6.XLSX-TFs-Unnamed_12
Caption: list of the functional enrichment analysis for the non-preserved consensus modules is available in **Supplementary Tables 6**  Click here for additional data file

Genes (18): SNAI1, TCF4, KLF11, MEIS3, MIER2, BATF3, SMARCA1, ZNF740, HOMEZ, TFDP1, NFKB1, MSC, ETS2, IRF1, BMAL1, MTA2, NFYA, APOL3
Column: Table_6.XLSX-TFs-Unnamed_16
Caption: list of the functional enrichment analysis for the non-preserved consensus modules is available in **Supplementary Tables 6**  Click here for additional data file

Genes (7): ZNF677, TFCP2, NFYB, ZBTB35, ZNF248, ZFP62, ZNF25
Column: Table_6.XLSX-TFs-Unnamed_17
Caption: list of the functional enrichment analysis for the non-preserved consensus modules is available in **Supplementary Tables 6**  Click here for additional data file

Genes (12): ZKSCAN8, ZNF239, ZSCAN26, HLF, GTF2IRD1, SP4, MYEF2, ZNF432, ZNF283, SPIC, TULP3, ZNF572
Column: Table_6.XLSX-TFs-Unnamed_18
Caption: list of the functional enrichment analysis for the non-preserved consensus modules is available in **Supplementary Tables 6**  Click here for additional data file

Paper: PMC9363878
